Source: Rummagene, which extracts columns of genes from supplementary tables. Genes are given as human symbols even where the study used another organism, and not in the table's order.

Genes (5): CS, HCCS, LTF, SETD2, SIL1
Column: cln-66-03-453.nxml--Unnamed_0

Paper: PMC3072007
